Paper: PMC11750068
Source: Rummagene, which extracts columns of genes from supplementary tables. Genes are given as human symbols even where the study used another organism, and not in the table's order.

Column: RA-015-D4RA05980H-s001.pdf-8-Unnamed_0
Genes (5): C12orf57, C2, C3, SUPT20H, C4A
